Source: Rummagene, which extracts columns of genes from supplementary tables. Genes are given as human symbols even where the study used another organism, and not in the table's order.

Genes (909): PACS2, IGF1, GAB2, CTNNB1, SLC4A7, SPRY2, CYP51A1, STK11, GNA15, PSEN1, SP2, CDK19, PPP5C, DACH1, PRKCE, ING3, KITLG, GABBR2, IKBKB, B4GALNT1, IL5, IKZF3, ZMPSTE24, COP1, CHRM1, TRPC3, ADCYAP1, SURF4, GRM5, ANLN, ADRB3, CBX2, NCK1, HFE, PNN, CX3CL1, FANCD2, FRAT1, ALYREF, HNRNPAB, GLI1, FGF2, TP53INP1, PTPA, NUDT16L1, IL1B, CFTR, FGFR1, APEX1, NTF3, CTH, GPR37, IL22, CSF3, LYN, SPHK1, ZBTB16, PADI4, EPOR, PPARA, MTOR, SP3, IFNG, JADE1, CLDN7, AP3B1, CAMK2G, HES1, MAP2K4, PBRM1, BACH1, KDM1A, HGF, ISCU, VPS26B, TXN, F2, SCN7A, NKX3-1, UBR5, SLC13A1, BTNL2, FGF21, MEIS1, RUNX2, POMC, HPGD, DST, KCNE3, SOD2, DHX8, HNF4A, MYCN, ROCK2, SOX2, SP1, KLF5, ZBTB49, PIAS2, ING5, WT1, ZBTB7C, IL6, KAT2A, CREB1, TOR1A, DPH1, BRAF, ZBTB5, NID1, PPP3CB, EXT2, EEF2K, TIMP1, FOXO3, LAMTOR1, SLC25A13, PIERCE1, DCX, RING1, RPS19, NEK4, IL1A, TFDP1, NPPB, CTNNBIP1, HSPG2, CLCN5, AKT1, MAGED1, CLOCK, GPX4, RGS2, C5, JUN, FLT1, CREM, SCML2, CTSD, PHB2, ACVR1C, DNAJC24, BCAS2, MAP2K5, BCDIN3D, NSD1, TOPORS, DDIT3, ITGA5, MELK, PDPK1, MECP2, OXSR1, EEFSEC, EIF2S1, ESRRG, DDX24, TNFSF11, RUNX1, HOXA10, NGFR, PDZD11, FOXA1, CRBN, ATP7B, SCAP, GPAT4, PTH, TWIST1, NR5A2, LLGL2, PHF2, PRAME, RAF1, TRPM2, NFIC, AXIN1, CBX5, RAPGEF4, CNTF, AATF, MPP3, CYFIP1, GTF2I, CAMK4, BMP6, PEX5L, IL4, SH3TC2, GMNN, JUNB, VCAN, IFT88, EPO, F2RL3, TRIM25, ABCA1, SLC1A2, NELFB, DLX2, DYNLL1, FOXA2, WNT1, SMARCB1, CYP3A4, CSF2RB, IL10, IRS1, ACVR2B, GNA14, CTTNBP2, MYCBP, MAX, GAST, NFIB, NRG1, MAPK14, DNASE1L3, RPS6KA4, HDAC5, IL10RA, PYHIN1, BMP2, POU2F1, ELAVL1, MYL2, ALDH2, MAFK, EPHB1, S100A10, PSME3, FOS, SP4, AMPH, TCF12, TIMELESS, CYP1A1, L1CAM, PEA15, IGF2, GCLC, GPD1, RNF34, ITGB8, POR, THRA, GJC2, AR, KIF3A, SYVN1, MNT, SERPINE1, ERN1, FADD, MAP3K8, HSPA5, ADRA1D, PTPRT, MAPK11, COL10A1, HTT, PRKAG3, ATP2A1, FGF1, TWIST2, CD44, NPC2, MXI1, SOX11, AP2B1, MMP1, MTM1, PDIA6, ARHGEF17, FBXW7, SOD1, NCSTN, PPARGC1A, ABCB7, STAT3, FUT8, PGR, PLA2R1, EIF2A, CXXC1, RANBP9, RNF7, ALKBH5, MBTPS1, POLR3G, NOS1, KDM3A, NPVF, UBE2E1, MAPK9, TSG101, FN1, FANK1, MBOAT7, CHD4, RNF17, ARHGEF28, CRY2, DMTF1, IL2RB, COL5A1, KLF3, CITED2, BNIP3L, RACK1, IPO5, XPO7, EIF2AK2, NUMBL, CHKA, PAK2, SP100, RHOC, BRD4, PRL, IGF2BP1, MANF, NFKBIA, ATIC, SMAD3, GPHA2, PPM1D, CAPN3, HSP90B1, AVP, SFTPA2, PRKAA1, GALR2, HOXA3, SLC29A1, VCP, METTL3, ERBB4, ARID1B, FOXN2, ZBTB8A, SRSF1, NUPR1, IPMK, COPS5, FOXO1, UCP1, ELL, TERF2, OSM, SQSTM1, YAP1, TP53, SHOX2, LPIN1, KIT, GRAP, XBP1, OAZ1, ERH, HIF3A, MAP3K12, MAPK7, TFAP4, VIP, TARDBP, IL13, CABLES1, AGT, ING1, SREBF1, EGF, PAX7, TRRAP, PBX1, NASP, EIF4G2, RAPSN, SS18, GPER1, APP, PAX3, FEV, CETP, NOTCH3, PER2, ETV5, MEF2C, CRTAP, SAFB2, MTBP, BAG6, NRG2, ESR1, C9orf72, PPME1, PRKCD, GFM1, KHDRBS2, PLN, CUL9, KISS1R, FGF14, UBA1, GCLM, IL6ST, RXRA, S1PR3, PRKAA2, NRG4, NSA2, GPS2, TGFB3, PRKCZ, ARMC10, RPL22, PDE8A, WDR13, CDC42, CLEC11A, MAPK1, TGFB1, NFYA, ACER3, GNAQ, THRB, TRIB3, NACC2, SOCS2, H1-2, JAK2, SOAT1, MFSD2A, ANG, MAP3K3, RANBP10, PIN1, SNRPD1, RET, PTEN, PARP1, EPCAM, BLNK, KLK4, UACA, H1-6, PCYT1A, PML, SLC5A5, SKI, PLEKHA7, YY1, SIRT7, STAT4, GAD1, SNCA, GFAP, FGF8, TH, KRAS, SOX4, IKBKG, EGFL6, EDNRA, SREBF2, IL2, POLDIP3, VHL, NEDD9, RNF126, BAG1, MAFB, RBM39, NUBP1, GPHB5, TAX1BP3, MAGEA4, RAB11FIP3, NR1I2, NUCLEOLIN, FYN, TCF4, IL9R, AFP, ACACA, NPAS2, CTF1, EDN1, OSBPL8, SLC9A9, CDK9, RFFL, APOE, TGFA, AP2S1, RNASEH2B, EP300, GADD45G, CCAR1, EGR1, LAMTOR5, ZBTB7A, HIPK1, DHH, SMARCA1, ACOX1, ABL1, KIFAP3, AFM, SOCS1, GTF2H2, CRY1, PCBP4, SRC, GSTT1, SHC1, FOSL1, FAS, MAFF, GMNC, CSF1R, ADRA1B, RORA, FKBPL, IAPP, AHR, PTPMT1, STAT1, SNX9, BORCS8-MEF2B, LDLR, NEDD4, PSEN2, CEP78, MED1, C1QA, IGF1R, RAMP3, ELAC2, CYB5R4, DCAF1, JAK1, CDC42BPB, STAT5A, S100B, ULK4, NPC1, KIF21A, NFIL3, PIAS3, LRRC4, TNF, SLC2A3, KISS1, HDAC4, BCL11A, NCAM1, FOLR1, MTDH, SIN3B, HMGA1, CALCR, GDF2, TRAP1, TXNDC5, WNT3A, KDM3B, PTHLH, UBE2V1, PDLIM2, ATF2, CDKN2A, CTBP1, NR4A1, FGF4, USP42, NFKB2, CEBPA, ERG, TSPYL2, MITF, CHADL, MET, YWHAQ, E2F1, RASSF1, ICMT, BANP, MAP2K7, DSCAML1, FBXO22, GRM3, SRF, RAB5B, REN, ZFP57, ASB9, VANGL1, CTSG, SEL1L, ESR2, HIF1A, HBP1, MAPK8IP2, UCHL1, MED4, FGF19, GAP43, SNRPE, PLAU, LMNB1, RASSF5, HNRNPA2B1, AMD1, KLF2, EGR2, SOX9, ANGPT2, NSD2, MBD3, ADORA2A, MRTFA, SGF29, TNR, BAX, RAC2, NFIX, LHX1, CD38, HSPA9, ELF4, NTRK1, INHBE, ANKS1A, BDNF, ZFYVE16, REG3A, SNAI1, ROR2, SPP1, MEF2D, GRP, NGF, SALL2, DDX5, JAK3, CGGBP1, OMG, IREB2, FGFR3, KLB, ACVR1, IL11RA, CALCA, MAP2K1, SIRT2, PPARG, DIO3, DRD1, HDAC7, CXXC4, FTH1, MYOC, FSHR, IL17A, CXCL12, MAPK8, CST5, ERBB2, TOP1, CAMK2N2, PPP3R1, UBE3A, SETX, CTNS, BCL6, INSIG2, ATE1, MYC, HDAC3, FH, THBS4, MAPK3, ESRRA, MMP11, SSRP1, FXYD1, SOCS3, TAF6, S100P, IL12B, WWOX, ATF6, TAS1R3, TSC2, ITGB3, CSF2RA, ATF4, CSF2, HRAS, CD24, NCOR2, IL11, BRCA1, NR3C1, SUPT16H, MPZ, ATF1, MYO1C, FRMD6, PTP4A1, PIK3R1, MSI1, SPTBN1, SLC17A7, FMR1, PROM1, ZNF496, PRKDC, WBP2, SRI, FGF10, FBXO32, CD40LG, ELOVL3, ELANE, OGA, TYK2, ATP1A2, ANXA2, NR1H3, MICU1, TIMP3, CHUK, FKBP1A, MAPT, TGFBR2, CCNI, IKBKE, CUEDC2, MEMO1, SATB1, MESP1, TFRC, NRF1, PGAM1, STUB1, NFKB1, IL3, FOXO4, EN1, GH1, PTK2, NMB, RELA, HDAC1, CDKN1A, CD160, EBF4, GFI1, FAM3B, RPS20, GABRG2, IL33, MAPK8IP3, MYOG, PEX2, CDT1, POU4F3, EPGN, PRNP, INSR, BHLHE40, SAT1, DPH5, ATM, PPARGC1B, DAB2IP, NRAS, SUB1, CCL5, STXBP3, APOC1, ITGB4, NR3C2, BATF2, PPY, KDM4A, PPP3CA, PRPF19, PNPLA8, PTBP1, MAPK10, NPS, EGFR, PTPN11, MAF, EPAS1, VDR, EZH2, HNRNPD, VEGFA, DMD, NFE2L2, ONECUT1, PISD, CD5, EXOSC10, TRIM54, F7, CYBA, NCEH1, CCT5, ITK, QKI, POU2F2, SMARCA4, PDX1, FSHB, TCF3, DNAJA4, KCNJ6, BCAP31, TRH, TOPBP1, CREBBP, CARM1, FZD4, LETMD1, ERBB3, TCF7L2, PLCG1, WNK3, LIF, BRD2, CEBPB, MECOM, NCOA6, DSCAM, NTF4, OSMR, FGF7, ALDH1A2, MIEF2, CGA, FBXL12, NOP2, SIRT1, PIGA, TMEM259, EIF2B2, GAL, DPH2, RETN, ADCYAP1R1, GPX5, INSIG1, ITGB1, GNRH2, HLTF, FBXO25, OGT, GNA12, ATP2B2, MTA2, DDX17, TIMP2, SLC19A1, PLAT, RNF185, PMP22, GSR, ILF3, SNRPA1, MYF5, BMP7, NCOA4, STAT5B, ADRA1A, CA9, NEK2, KDELR1, HAVCR1, NELFA, SLC9A1, VPS35, KLF7, MKNK1, VLDLR, FOXM1, CDK5R2, TP73, MLXIPL, STAT6, COL18A1, NSUN6, MYF6, HDAC6, RNF43, MRTFB, P2RY2, ATN1, IKZF1, SMARCA5, RPS6KA5, CD40, SMG6, CSF1, RPTOR
Column: 41586_2022_5534_MOESM4_ESM.xlsx-Sheet0-Upstream_Regulator
Caption: TGFβ1 was identified as a prime candidate (P = 7.7 × 10−13; Supplementary Table **2**)  Top predicted upstream regulators of Oligo1. Top upstream regulators of Oligo1 differentially expressed genes as predicted using ingenuity pathway analysis (IPA), with molecule type, P value of overlap and target molecules in dataset

Paper: PMC9812791
